Paper: PMC5345956 (part 4 of 4)
Source: Rummagene, which extracts columns of genes from supplementary tables. Genes are given as human symbols even where the study used another organism, and not in the table's order.

Column: mmc8.xlsx-Hoja1-Unnamed_18
Caption: Supplementary material
Genes (19): CDC123, CUL5, DECR1, ELOB, ELOC, GRB2, INPP5D, INPPL1, PIK3R1, PLCG2, PTPN11, PTPN2, RASA1, RNF7, SH2D1A, SHC1, SOCS2, STAP1, ZAP70
